Source: Rummagene, which extracts columns of genes from supplementary tables. Genes are given as human symbols even where the study used another organism, and not in the table's order.

Genes (8): CD226, CD274, CD8A, KLRK1, NCAM1, NECTIN2, PVR, TIGIT
Column: ijms-26-00428.nxml-Table_3-Antigen

Paper: PMC11720283
